Paper: PMC7285286
Source: Rummagene, which extracts columns of genes from supplementary tables. Genes are given as human symbols even where the study used another organism, and not in the table's order.

Column: IJG2020-1426761.nxml--Symbol; IJG2020-1426761.nxml--Gene
Caption: The SNP selection summary is shown in **Table 2**  The 25 tag SNPs selected showing the genes associated with pubertyHeightLIN28AZNF131PITX1COL11A2RXRBSLC22A1HIBADHZEB1MFSD11USF2SIX5E2F1
Genes (12): MFSD11 ZEB1 SIX5 E2F1 RXRB COL11A2 SLC22A1 LIN28A ZBTB35 USF2 HIBADH PITX1
